Paper: PMC9751287 (part 2 of 2)
Source: Rummagene, which extracts columns of genes from supplementary tables. Genes are given as human symbols even where the study used another organism, and not in the table's order.

Column: 41467_2022_35378_MOESM9_ESM.xlsx-Liver-Driver_gene
Caption: We applied SLIdR to CRISPR data from the DepMap consortium (Project Achilles)**5**  Dataset 5
Genes (6): ALMS1, ARID1A, ARID2, AXIN1, TCHH, TP53

Column: 41467_2022_35378_MOESM9_ESM.xlsx-Liver-SL_partner_gene; 41467_2022_35378_MOESM9_ESM.xlsx-Liver-alias_partner_gene
Caption: We applied SLIdR to CRISPR data from the DepMap consortium (Project Achilles)**5**  Dataset 5
Genes (18): ACTB, AHCYL1, ARFRP1, ARPC4, CRK, FERMT2, FGFR1, GNB1, ITGAV, ITGB5, NCKAP1, PKN2, PRKCI, PTK2, TEAD1, URI1, WDR73, WWTR1

Column: 41467_2022_35378_MOESM9_ESM.xlsx-Lung-Driver_gene
Caption: We applied SLIdR to CRISPR data from the DepMap consortium (Project Achilles)**5**  Dataset 5
Genes (15): APC, ARID1A, ATM, CDKN2A, CPS1, DNMT3A, EGFR, EP300, KEAP1, KRAS, PHKA1, RBM10, SMARCA4, STK11, TP53

Column: 41467_2022_35378_MOESM9_ESM.xlsx-Lung-SL_partner_gene; 41467_2022_35378_MOESM9_ESM.xlsx-Lung-alias_partner_gene
Caption: We applied SLIdR to CRISPR data from the DepMap consortium (Project Achilles)**5**  Dataset 5
Genes (28): AHCTF1, ATP1A1, CD38, CDK4, CDK6, CENPA, CENPW, DHX30, FASN, GMNN, HNF1B, KCNK13, KIF18A, KRAS, MAFK, MIB1, NAA50, NFE2L2, PHIP, RAB7A, SCD, SMARCA2, SREBF1, TAPT1, UBA6, VPS4A, WDR26, ZRSR2

Column: 41467_2022_35378_MOESM9_ESM.xlsx-Oesophagus-Driver_gene
Caption: We applied SLIdR to CRISPR data from the DepMap consortium (Project Achilles)**5**  Dataset 5
Genes (10): ARID1A, ARMH3, CORO7, DNAH10, HMMR, NFE2L2, NOTCH1, PIK3CA, RIC3, SMAD4

Column: 41467_2022_35378_MOESM9_ESM.xlsx-Oesophagus-SL_partner_gene; 41467_2022_35378_MOESM9_ESM.xlsx-Oesophagus-alias_partner_gene
Caption: We applied SLIdR to CRISPR data from the DepMap consortium (Project Achilles)**5**  Dataset 5
Genes (43): ACTB, ADAR, CENPW, COPS8, DDX10, DHX29, EDF1, ERAL1, ERBB2, ERCC2, GPR146, GTPBP8, HSD17B10, HTATSF1, MLF2, MRPL38, MRPL45, MTG1, NARS2, NF2, NFE2L2, NME6, PIK3CA, POLG, RBM28, RBMX2, RNF168, RPP38, RRP9, SCAP, SCD, SETDB1, SLC35B2, SMC1A, SOX2, SREBF1, STC2, TAPT1, TMEM65, UBA6, WDR1, WNT5B, ZWINT

Column: 41467_2022_35378_MOESM9_ESM.xlsx-Ovary-SL_partner_gene; 41467_2022_35378_MOESM9_ESM.xlsx-Ovary-alias_partner_gene
Caption: We applied SLIdR to CRISPR data from the DepMap consortium (Project Achilles)**5**  Dataset 5
Genes (11): ACSL3, APC, DHX29, E2F3, FANCM, FOSL1, G6PD, MCM7, PGK1, VPS4A, ZRSR2

Column: 41467_2022_35378_MOESM9_ESM.xlsx-Pancreas-Driver_gene
Caption: We applied SLIdR to CRISPR data from the DepMap consortium (Project Achilles)**5**  Dataset 5
Genes (17): CD93, CDKN2A, CIRSR, COPA, DNAH5, EIF3C, GABBR1, LAMA1, MKI67, NBPF10, NECTIN1, PUM2, RP1L1, RYR2, SMAD4, TEP1, ZC3H13

Column: 41467_2022_35378_MOESM9_ESM.xlsx-Pancreas-SL_partner_gene; 41467_2022_35378_MOESM9_ESM.xlsx-Pancreas-alias_partner_gene
Caption: We applied SLIdR to CRISPR data from the DepMap consortium (Project Achilles)**5**  Dataset 5
Genes (34): ACSL3, AHCTF1, AIFM1, ALDH18A1, ARF4, ASNS, BET1, CENPA, CFLAR, COPS8, CTDP1, DDX4, DLST, EIF2AK4, ENO1, ERBB2, IGF1R, KLF5, MED6, MTOR, NAMPT, NF2, PMVK, PPP6C, RAB18, RPAP3, SCAP, SCD, SREBF1, TAPBPL, TRPM7, VPS4A, WDR7, WNK1

Column: 41467_2022_35378_MOESM9_ESM.xlsx-Skin-Driver_gene
Caption: We applied SLIdR to CRISPR data from the DepMap consortium (Project Achilles)**5**  Dataset 5
Genes (12): BRAF, CDKN2A, CNOT9, COL3A1, CYP3A5, DSG3, IDH1, KEL, NBPF1, NRAS, PTEN, TP53

Column: 41467_2022_35378_MOESM9_ESM.xlsx-Skin-SL_partner_gene
Caption: We applied SLIdR to CRISPR data from the DepMap consortium (Project Achilles)**5**  Dataset 5
Genes (256): ABCD4, ACAP3, ADCY3, ADNP, AGXT, AHR, AJAP1, AKT3, ANGPTL4, ARHGAP12, ARHGAP22, ARHGAP26, ARHGAP6, ARHGEF28, ARHGEF5, ARID1A, ASB12, ASCC3, ASCL4, ASNS, ATF1, ATF6, ATP1A3, ATP7A, ATRX, BACH2, BAG3, BARX2, BFSP1, BPTF, BRD2, BRMS1, BTAF1, BTN2A1, C4BPA, CAMK1, CANT1, CBLC, CBX3, CCNG1, CDK5, CDKL1, CHRNA10, CHST9, CLEC1A, CNST, COL13A1, COL8A2, CR1L, CRTC3, CXCL5, CYP2B6, DCLRE1B, DDI2, DICER1, DLC1, DUSP10, DUSP4, EAF2, EGLN1, EHMT1, EIF2AK4, ESPN, ETV5, ETV6, FAM20B, FANCE, FANCG, FCHO2, FKBP2, FKBP3, FOXJ3, FOXP2, FOXR1, FRMD5, FXR2, GABARAP, GJA10, GNA13, GNB2, GPR143, GPR34, GRIK4, GRM7, GRPR, GSTP1, GTF2H5, H2BC5, HBP1, HOXA1, HSD17B6, HSPB1, HTR2C, HTR3B, IGF1R, IGF2BP3, IGSF21, IGSF3, IL6, IL6R, INO80D, INTS12, ITGA10, ITGA6, ITIH1, KCNB1, KCTD1, KCTD4, KDR, KEAP1, KIF2A, KIT, LAMP5, LCN6, LCN9, LDLR, LGALS1, LILRB3, LPAR1, LRRC3, LRRD1, LRRTM3, MADD, MAGEB3, MAK, MAP2K1, MAP3K11, MAPK1, MDM2, MED1, MED13L, MED23, MED26, MEGF8, MGP, MSI2, MTMR6, MYSM1, MYT1L, NAA40, NAV2, NEK1, NFE2L1, NR1D1, NRAS, NXT1, OLIG3, OXTR, P2RY8, PAK1, PAK6, PAN3, PAPPA2, PARP8, PDE9A, PEA15, PHKG1, PHOX2A, PIKFYVE, PKP1, PLEKHA4, PLXND1, PMP22, PPM1G, PPP1R13B, PPP2CA, PPP2R2A, PPP6C, PRDM2, PRKAR2A, PRKG2, PRR5, PSCA, PSTPIP1, PTK2, PWWP2B, RAB3D, RAF1, RAG2, RASA1, RASL11A, RAVER2, RBBP8, RDH12, REXO4, RHOBTB1, RHOBTB3, RNF19A, RNFT1, RUFY3, SATL1, SCD, SDHAF2, SETD1B, SETD4, SH2D4A, SLC12A7, SLC25A13, SLC44A4, SLC46A3, SMARCE1, SOCS3, SOD2, SP4, SPEN, SPRYD4, SRF, SRSF12, STAT6, STK39, SVEP1, SYNPO, TAAR2, TADA2B, TAF1, TAF3, TAF5, TAS1R2, TBC1D24, TBC1D2B, TBC1D9, TERF1, TFEC, TINF2, TLK2, TMEM141, TNFRSF25, TNS1, TOP2B, TRIM24, TTC28, TWF1, TXN, TYMS, UBA5, UBN1, UGT8, UHMK1, ULK4, UNC5CL, UNK, UPK1A, USP7, VSIG4, VSIG8, VSTM1, WDFY3, WDR48, WDR91, WNT5A, XRCC4, ZEB2, ZFYVE1, ZMYND8, ZNF165, ZRANB2

Column: 41467_2022_35378_MOESM9_ESM.xlsx-Skin-alias_partner_gene
Caption: We applied SLIdR to CRISPR data from the DepMap consortium (Project Achilles)**5**  Dataset 5
Genes (257): ABCD4, ACAP3, ADCY3, ADNP, AGXT, AHR, AJAP1, AKT3, ANGPTL4, ARHGAP12, ARHGAP22, ARHGAP26, ARHGAP6, ARHGEF28, ARHGEF5, ARID1A, ASB12, ASCC3, ASCL4, ASNS, ATF1, ATF6, ATP1A3, ATP7A, ATRX, BACH2, BAG3, BARX2, BFSP1, BPTF, BRD2, BRMS1, BTAF1, BTN2A1, C4BPA, CAMK1, CANT1, CBLC, CBX3, CCNG1, CDK5, CDKL1, CHRNA10, CHST9, CLEC1A, CNST, COL13A1, COL8A2, CR1L, CRTC3, CXCL5, CYP2B6, DCLRE1B, DDI2, DICER1, DLC1, DUSP10, DUSP4, EAF2, EGLN1, EHMT1, EIF2AK4, ESPN, ETV5, ETV6, FAM20B, FANCE, FANCG, FCHO2, FKBP2, FKBP3, FOXJ3, FOXP2, FOXR1, FRMD5, FXR2, GABARAP, GJA10, GNA13, GNB2, GPR143, GPR34, GRIK4, GRM7, GRPR, GSTP1, GTF2H5, H2BC5, HBP1, HOXA1, HSD17B6, HSPB1, HTR2C, HTR3B, IGF1R, IGF2BP3, IGSF21, IGSF3, IL6, IL6R, INO80D, INTS12, ITGA10, ITGA6, ITIH1, KCNB1, KCTD1, KCTD4, KDR, KEAP1, KIF2A, KIT, LAMP5, LCN6, LCN9, LDLR, LGALS1, LILRB3, LIMS1, LPAR1, LRRC3, LRRD1, LRRTM3, MADD, MAGEB3, MAK, MAP2K1, MAP3K11, MAPK1, MDM2, MED1, MED13L, MED23, MED26, MEGF8, MGP, MSI2, MTMR6, MYSM1, MYT1L, NAA40, NAV2, NEK1, NFE2L1, NR1D1, NRAS, NXT1, OLIG3, OXTR, P2RY8, PAK1, PAK6, PAN3, PAPPA2, PARP8, PDE9A, PEA15, PHKG1, PHOX2A, PIKFYVE, PKP1, PLEKHA4, PLXND1, PMP22, PPM1G, PPP1R13B, PPP2CA, PPP2R2A, PPP6C, PRDM2, PRKAR2A, PRKG2, PRR5, PSCA, PSTPIP1, PTK2, PWWP2B, RAB3D, RAF1, RAG2, RASA1, RASL11A, RAVER2, RBBP8, RDH12, REXO4, RHOBTB1, RHOBTB3, RNF19A, RNFT1, RUFY3, SATL1, SCD, SDHAF2, SETD1B, SETD4, SH2D4A, SLC12A7, SLC25A13, SLC44A4, SLC46A3, SMARCE1, SOCS3, SOD2, SP4, SPEN, SPRYD4, SRF, SRSF12, STAT6, STK39, SVEP1, SYNPO, TAAR2, TADA2B, TAF1, TAF3, TAF5, TAS1R2, TBC1D24, TBC1D2B, TBC1D9, TERF1, TFEC, TINF2, TLK2, TMEM141, TNFRSF25, TNS1, TOP2B, TRIM24, TTC28, TWF1, TXN, TYMS, UBA5, UBN1, UGT8, UHMK1, ULK4, UNC5CL, UNK, UPK1A, USP7, VSIG4, VSIG8, VSTM1, WDFY3, WDR48, WDR91, WNT5A, XRCC4, ZEB2, ZFYVE1, ZMYND8, ZNF165, ZRANB2

Column: 41467_2022_35378_MOESM9_ESM.xlsx-Stomach-Driver_gene
Caption: We applied SLIdR to CRISPR data from the DepMap consortium (Project Achilles)**5**  Dataset 5
Genes (50): ABCB4, ADNP2, ANK3, ARHGEF11, ARID1A, ARID1B, ARID4A, ATM, ATXN2L, BCL9L, BRCA2, CDH1, CELSR1, CFAP65, CIC, COL11A1, CR2, CSF3R, CTNNB1, CUBN, DDX60, DNAH7, EDNRB, ELF3, FRMD4A, GPATCH4, HSPG2, KANK4, KCNJ10, KDM3B, LRP12, LTBP3, NIN, PLAGL2, PTCHD3, RHOA, RPL22, SCLT1, SGO2, TGFBR2, TNFSF10, WDR7, XYLT2, ZBTB38, ZBTB7C, ZC3H4, ZFHX3, ZFHX4, ZKSCAN5, ZNF48

Column: 41467_2022_35378_MOESM9_ESM.xlsx-Stomach-SL_partner_gene; 41467_2022_35378_MOESM9_ESM.xlsx-Stomach-alias_partner_gene
Caption: We applied SLIdR to CRISPR data from the DepMap consortium (Project Achilles)**5**  Dataset 5
Genes (19): ADSL, BIRC5, CDK4, CTNNB1, KLF5, LARP7, MDM2, PIK3CA, PRPF4, RAB10, RBM18, RBM47, RPA3, SOX9, TCF7L2, TSC2, TYMS, WDR70, WRN

Column: 41467_2022_35378_MOESM9_ESM.xlsx-UrinaryTract-Driver_gene
Caption: We applied SLIdR to CRISPR data from the DepMap consortium (Project Achilles)**5**  Dataset 5
Genes (7): ARID1A, ATM, EP300, FAT1, KDM6A, PIK3CA, TP53

Column: 41467_2022_35378_MOESM9_ESM.xlsx-UrinaryTract-SL_partner_gene; 41467_2022_35378_MOESM9_ESM.xlsx-UrinaryTract-alias_partner_gene
Caption: We applied SLIdR to CRISPR data from the DepMap consortium (Project Achilles)**5**  Dataset 5
Genes (13): ACSL3, ACTB, ARHGEF7, DHX33, HSD17B10, MEN1, METTL1, MIOS, NXT1, POLG, PPARG, PRDM7, RAF1

Column: 41467_2022_35378_MOESM8_ESM.xlsx-Consolidated_pairs-Unnamed_1
Caption: fraction of established SL interactions (hypergeometric p-values < 10−9) with sensitivities of 12.3% and 11.**4**  Dataset 4
Genes (767): AANAT, AARS2, AATF, ABCB7, ABL1, ACLY, ACTL6A, ACTR10, ACTR1A, ADA, ADAT2, ADSL, AFG3L2, AHR, AKT1, AKT2, AKT3, ALAD, ALAS1, ALDOA, ALDOC, ALG6, ALG8, ALK, ALKBH4, AMHR2, ANAPC5, ANKZF1, AP1B1, AP2A1, APC, APEX1, APEX2, ARFGEF1, ARFRP1, ARGLU1, ARID1A, ARID2, ARID4A, ARIH1, ARL2, ARPC1A, ARPC3, ARPC5, ARRDC3, ASCC3, ASF1A, ASPM, ASRGL1, ATG101, ATG9A, ATL1, ATL2, ATM, ATP13A1, ATP1A1, ATP5F1A, ATP5MF, ATP5MJ, ATP5PB, ATP6V0A1, ATP6V1C1, ATP6V1G1, ATR, AUNIP, AURKA, BAK1, BARD1, BCL2, BCL2L1, BCL2L11, BCL2L2, BCORL1, BCR, BDP1, BIRC5, BNIP1, BOD1L1, BPGM, BRAF, BRCA1, BRCA2, BRD2, BRD4, BTF3, BUB3, CACTIN, CAMLG, CAPZA1, CAPZB, CARM1, CARS1, CARS2, CASP8, CBARP, CBFA2T3, CBL, CCNA2, CCNB1, CCNE1, CCNI, CCNK, CCNL1, CCNT1, CCS, CCT5, CCT8, CD81, CDC16, CDC20, CDC23, CDC25A, CDC26, CDC27, CDC40, CDK1, CDK12, CDK4, CDK6, CDK9, CDKN1A, CDKN1B, CDKN1C, CDKN2A, CDS1, CEBPA, CEBPB, CEBPE, CELF2, CENATAC, CENPK, CENPM, CENPP, CENPW, CENPX, CEP152, CEP192, CEP295, CEP85, CFAP298, CHD1, CHD1L, CHEK1, CHEK2, CHM, CHMP1A, CHMP2A, CHTF18, CHTF8, CIP2A, CIT, CITED1, CKS1B, CLASP1, CLDN6, CMAS, CMTR1, CNN1, CNNM4, CNOT1, CNOT7, COA3, COG5, COL1A1, COL2A1, COPE, COPS4, COPS7A, COQ2, COX16, COX5A, COX7C, CRK, CSE1L, CSNK1A1, CSNK1D, CSNK2A1, CSRNP1, CSTF2, CSTF3, CTNNBL1, CUL5, CYB5B, CYB5R4, CYCS, DAGLA, DAP3, DARS1, DCAF7, DCP1A, DCTN4, DDX18, DDX19A, DDX21, DDX39A, DDX42, DDX46, DDX59, DHODH, DHX37, DHX8, DICER1, DLAT, DLST, DLX2, DMAC1, DNAJA1, DNAJC6, DNAJC9, DNTTIP2, DOT1L, DSN1, DUSP9, DYNC1H1, DYNC1LI1, DYNLRB1, DYNLT1, EAF1, EARS2, EBNA1BP2, ECD, EEF1G, EEF2, EFR3A, EGFR, EGR1, EIF2B5, EIF2S3, EIF3C, EIF3H, EIF3M, EIF4A1, EIF4G1, EIF5B, EIF6, ELL, ELOB, ELP4, EMC1, EMC2, EMC4, EMC7, EME1, EMG1, EMSY, ENO1, ENO2, ENO3, EPC1, ERBB2, ERH, ESCO2, ETS2, EXO1, EXOC1, EXOC3, EXOSC2, EXOSC4, EXOSC6, FAAP100, FAAP24, FAM50A, FANCA, FANCB, FANCF, FANCL, FARSA, FBXO28, FBXW7, FCRL6, FDPS, FEV, FGFR2, FGFR3, FH, FIP1L1, FKBP4, FLT3, FNIP1, FNTA, FOSB, FOXA1, FOXA3, FOXF1, FOXL2, FOXL2NB, FOXO4, G3BP1, G6PD, GAPDH, GATA3, GATB, GCFC2, GCH1, GEMIN2, GEMIN4, GET3, GFER, GGTLC2, GLB1L2, GNB1, GNL2, GNL3, GNL3L, GNPAT, GOT1, GPN3, GSK3A, GTF2E2, GTF2H4, GTF3C3, GTPBP4, H6PD, HCCS, HDAC1, HDAC2, HDAC6, HELLS, HELQ, HES7, HK1, HK2, HNF4A, HNRNPA2B1, HNRNPK, HOXA13, HOXB9, HOXC13, HPF1, HSCB, HSP90AA1, HSPE1, HUS1, HYPK, IARS1, IDE, IDH3B, IER5L, IGDCC3, IGF1R, IKZF3, ILF3, IMP3, IMPDH2, ING3, INTS11, INTS3, INTS5, IPO5, IRF1, ISCA1, ISL2, ITGB7, ITPA, JAK2, JUN, KARS1, KAT2A, KCTD10, KDELR1, KDM1A, KDM5C, KDM6A, KIF11, KIF18B, KIF2C, KIT, KLF1, KLF16, KMT2A, KPNB1, KRR1, LARP1, LARS1, LARS2, LCK, LEO1, LHX1, LIAS, LIMK1, LONP1, LRRCC1, LTO1, LYL1, MAEA, MAML2, MAP2K1, MAP2K3, MAP2K6, MAP3K1, MAP3K21, MAP4K3, MAP4K5, MAP7D1, MAPK1, MAPK12, MAPKAP1, MARS2, MASTL, MAX, MBD2, MBTPS2, MCL1, MCM3, MCM3AP, MCM4, MCM9, MCMBP, MCOLN3, MDH1, ME1, MED1, MED14, MED17, MED22, MED23, MED24, MED28, MED9, MEIS1, MET, METAP2, METTL17, MFAP1, MICOS10, MICOS10-NBL1, MIDEAS, MIDN, MIX23, MND1, MPHOSPH6, MRPL10, MRPL13, MRPL15, MRPL16, MRPL18, MRPL19, MRPL22, MRPL24, MRPL27, MRPL3, MRPL32, MRPL33, MRPL36, MRPL37, MRPL39, MRPL42, MRPL43, MRPL46, MRPL57, MRPL58, MRPS10, MRPS11, MRPS14, MRPS16, MRPS18A, MRPS18B, MRPS21, MRPS23, MRPS25, MRPS27, MRPS30, MRPS35, MRPS5, MRPS9, MTBP, MTERF3, MTHFD2, MTOR, MTPAP, MTRES1, MTREX, MUS81, MZT1, NAA25, NACA, NAMPT, NARS1, NARS2, NAT10, NBN, NCAPD2, NCAPG, NCBP1, NCK1, NDUFA2, NDUFA8, NDUFA9, NDUFAB1, NDUFB1, NDUFB2, NDUFB4, NEMF, NFE2L1, NFYC, NIP7, NIT1, NOC2L, NOL10, NOL9, NOLC1, NOP58, NPAT, NSL1, NSMCE1, NUBP1, NUCLEOLIN, NUDC, NUP43, NUP54, NUP85, OGFOD1, OPA1, OSR2, PAPOLA, PARG, PARP1, PARP2, PAXBP1, PBRM1, PDCD7, PDGFRA, PDHA1, PDRG1, PDSS2, PEG10, PEX5, PFAS, PFDN5, PFKM, PFKP, PGD, PGK1, PIK3CA, PIK3CB, PIK3R1, PIM1, PITPNA, PITRM1, PKM, PLEKHO2, PLK4, PMF1, PNISR, PNN, POLA1, POLD1, POLD3, POLE, POLE2, POLN, POLR1H, POLR2B, POLR2K, POLR3A, POLR3B, POU3F2, PPA1, PPAT, PPCS, PPIE, PPP2R1A, PPP2R2A, PPWD1, PRDM1, PRIM2, PRKDC, PRMT5, PRTG, PSMB6, PSMB7, PSMC1, PSMC2, PSMD12, PSMD4, PSMD6, PSPH, PTCD1, PTCD3, PTEN, PTP4A1, PTPN1, PTPN12, PTPN13, PTPN9, PTTG1, PWP1, PYCR1, RAB5IF, RAD51, RAE1, RANBP17, RB1, RBBP8, RBFA, RBM17, RBM25, REM1, REXO2, RFC4, RFC5, RHOXF2B, RHPN1, RINT1, RNF20, RNGTT, ROMO1, ROR1, RPA3, RPF2, RPL10, RPL11, RPL23, RPL24, RPL27, RPL28, RPL3, RPL30, RPL32, RPL35, RPL36A, RPL5, RPLP1, RPLP2, RPP25, RPP30, RPP38, RPS18, RPS27A, RPS28, RPS6KB1, RPSA, RPTOR, RRAGC, RREB1, RRM1, RRM2, RTF1, RUNX1T1, S1PR2, SAFB, SAMD1, SAP18, SAR1A, SCO1, SDHC, SEC23A, SEC24A, SEH1L, SEPHS1, SET, SF3B1, SFXN1, SGK1, SKA3, SKIC2, SKIC8, SLC25A28, SLC38A2, SLC4A1, SLC6A9, SLC7A1, SLC7A6OS, SLX1B, SMAD4, SMARCA2, SMARCA4, SMARCB1, SMC5, SMG1, SMNDC1, SNAI1, SNAPC1, SNIP1, SNRNP70, SNRPA, SNRPB, SNRPC, SNRPD3, SNRPG, SPAG7, SPI1, SPOUT1, SRFBP1, SRRM2, SRSF7, SSB, SSBP1, STIL, STING1, STXBP4, SYVN1, TAF1, TAF1A, TAF2, TAF5, TALDO1, TASOR, TBC1D31, TBCB, TBX2, TBX3, TCF25, TCOF1, TFB1M, TGFBR2, TGIF2, TIA1, TIMM22, TIMM9, TIPIN, TLK1, TMEM185A, TMSB4X, TOMM22, TOP1, TP73, TRA2B, TRMT5, TRNAU1AP, TRPM7, TRRAP, TSC1, TSC22D1, TSEN2, TSLIG3B, TTC4, TTC7A, TUBB, TUBGCP3, TUBGCP5, UAP1, UBA2, UBA3, UBASH3A, UBASH3B, UMPS, UPF3A, UQCRB, USE1, USP35, USP36, UTP4, VEGFA, VMA22, VPS29, WARS2, WDR36, WDR7, WDR77, WEE1, XPO1, XRN2, XYLT1, YIF1A, YTHDC1, ZBTB1, ZBTB10, ZBTB25, ZC3H4, ZC3HAV1, ZMAT2, ZMAT5, ZNF318, ZNF511, ZNF598, ZNHIT6

Column: 41467_2022_35378_MOESM8_ESM.xlsx-Consolidated_pairs-Unnamed_2
Caption: fraction of established SL interactions (hypergeometric p-values < 10−9) with sensitivities of 12.3% and 11.**4**  Dataset 4
Genes (856): AATF, ABCB7, ACTL6A, ACTR10, ADAT2, AFG3L2, AHR, AKT2, AKT3, ALAS2, ANKZF1, AP2A2, AP2B1, ARFGEF2, ARGLU1, ARID1A, ARID1B, ARID4B, ARIH1, ARL2, ARPC1B, ARPC5L, ARRDC3, ASCC3, ASF1B, ATL1, ATM, ATP1A1, ATP5F1A, ATP5MF, ATP5MJ, ATP5PB, ATP6V0A2, ATP6V1C2, ATP6V1G1, ATR, AURKA, BAK1, BCL2L1, BCL2L11, BCL2L2, BCORL1, BCR, BDP1, BIRC5, BNIP1, BOD1L1, BPGM, BRCA1, BRCA2, BRD4, BTF3, BUB3, CACTIN, CAMLG, CAPZA1, CAPZA2, CAPZB, CARM1, CARS1, CARS2, CBARP, CBFA2T3, CBL, CCNA2, CCNE2, CCNI2, CCNK, CCNL2, CCNT2, CCT6A, CCT8, CDC16, CDC23, CDC26, CDC27, CDC40, CDC50A, CDH1, CDK1, CDK12, CDK13, CDK2, CDK4, CDK9, CDKN1A, CDKN1B, CDKN1C, CDS2, CEBPA, CEBPB, CEBPE, CELF2, CENATAC, CENPK, CENPM, CENPP, CENPW, CEP152, CEP192, CEP295, CEPT1, CFAP20, CHD2, CHEK1, CHEK2, CHML, CHMP1B, CHMP2A, CHTOP, CITED1, CKS1B, CLASP2, CLDN6, CMAS, CMIP, CMTR1, CNEP1R1, CNN1, CNNM4, CNOT1, CNOT10, CNOT8, COA3, COL1A1, COL2A1, COPE, COPS4, COPS7B, COQ2, COX16, COX5A, COX7C, CPPED1, CRKL, CSNK1E, CSNK2A1, CSNK2A2, CSRNP1, CSTF2T, CSTF3, CTDNEP1, CTNNBL1, CYB5B, DAGLB, DAP3, DARS1, DCAF7, DCP1B, DCTN4, DDX18, DDX19B, DDX39B, DDX46, DHFR, DHODH, DHX37, DICER1, DLST, DLX2, DMAC1, DNAJA2, DNAJC13, DNTTIP2, DOT1L, DPH3, DPY30, DUSP9, DYNC1H1, DYNC1LI2, DYNLT3, EAF2, EBNA1BP2, EEF1G, EEF2, EFR3A, EGFR, EGR1, EIF1, EIF2B5, EIF3C, EIF3H, EIF3M, EIF4A1, EIF4G1, EIF5B, EIF6, EIPR1, ELL2, ELP4, EMC1, EMC2, EMC4, EMC7, EMG1, EMSY, ENO3, EPC2, ERBB2, ETS2, EXOC3L1, EXOSC2, EXOSC4, EXOSC6, FAAP100, FABP4, FAF2, FAH, FAM50A, FAM50B, FARSA, FBXO28, FBXW11, FBXW7, FDPS, FEN1, FEV, FGFR2, FGFR3, FH, FIP1L1, FKBP5, FLT3, FNIP2, FNTA, FOSB, FOXA1, FOXA3, FOXF1, FOXL2, FOXL2NB, FOXO4, FUBP1, G3BP2, GAK, GAPDH, GATB, GCH1, GEMIN2, GEMIN4, GET3, GFER, GLB1L2, GNB5, GNL2, GNL3L, GNPAT, GNPDA2, GOT2, GPI, GPN3, GRB10, GRB2, GSK3B, GTF2H4, GTF3C3, GTPBP4, HCCS, HDAC1, HDAC2, HDAC6, HES7, HK1, HK2, HNF4A, HOMER3, HOXA13, HOXB9, HOXC13, HSCB, HSP90AB1, HTT, HUS1, HYPK, IARS1, IDH3G, IER5L, IGDCC3, IGF1R, IKZF3, IMPDH1, IMPDH2, INPP5K, INTS3, INTS5, IRF1, ISL2, JUN, KARS1, KAT2B, KCTD10, KDELR2, KDM1A, KDM5C, KDM6A, KHSRP, KIF18B, KIF2C, KIF4A, KLF1, KMT2A, KMT2B, KMT2D, KPNA2, KSR1, LARP1B, LARS1, LARS2, LCK, LDHB, LEO1, LHX1, LIAS, LIG4, LIMK2, LIN54, LONP1, LTO1, LYL1, MAML2, MAP2K1, MAP2K2, MAP2K3, MAP2K6, MAP2K7, MAP3K1, MAP3K21, MAP4K3, MAP4K5, MAP7D1, MAPK1, MAPK12, MAPK3, MAPKAP1, MARS2, MASTL, MATR3, MAX, MBNL1, MBTPS2, MCL1, MCM3, MCM3AP, MCM4, MCOLN3, MDH1, MDH2, MECR, MED1, MED11, MED14, MED17, MED22, MED23, MED24, MED28, MED9, MEIS1, MET, METAP2, METTL1, METTL14, METTL17, MFAP1, MICOS10, MICOS10-NBL1, MIDEAS, MIDN, MIS18A, MLKL, MPHOSPH6, MRPL10, MRPL13, MRPL15, MRPL16, MRPL18, MRPL19, MRPL22, MRPL24, MRPL27, MRPL3, MRPL32, MRPL33, MRPL36, MRPL37, MRPL39, MRPL42, MRPL43, MRPL46, MRPL57, MRPL58, MRPS10, MRPS11, MRPS14, MRPS16, MRPS18A, MRPS18B, MRPS21, MRPS23, MRPS25, MRPS27, MRPS30, MRPS35, MRPS5, MRPS9, MSH6, MST1R, MTBP, MTERF3, MTHFD2, MTOR, MTPAP, MTRES1, MTREX, MYL6, MZT1, NAA20, NAA25, NACA, NAMPT, NAT10, NAV1, NCAPD2, NCBP1, NCK2, NDUFA2, NDUFA8, NDUFA9, NDUFB1, NDUFB2, NDUFB4, NEMF, NFE2L1, NFYC, NGDN, NIP7, NIT1, NOC2L, NOL10, NOL9, NOLC1, NONO, NOP58, NRDC, NRF1, NSMCE1, NUBP1, NUCLEOLIN, NUDC, NUP35, NUP43, NUP50, NUP54, NUP85, NUTF2, OGFOD1, OPA1, OSR2, OTUD5, OXT, PABIR1, PAPOLG, PARP1, PARP2, PAXBP1, PBRM1, PC, PDCD7, PDGFRA, PDHX, PDPK1, PDRG1, PDSS2, PEG10, PEX5L, PFAS, PFKM, PGAM1, PGD, PGK1, PIH1D1, PIK3C2B, PIK3CA, PIK3CB, PIK3CG, PIK3R1, PIM2, PITPNB, PITRM1, PKM, PLEKHO1, PLEKHO2, PLK4, PMF1, PNISR, PNN, POLA1, POLB, POLD1, POLD3, POLE, POLE2, POLN, POLQ, POLR1H, POLR2B, POLR2K, POLR3A, POLR3B, POLR3E, POU3F2, PPA2, PPAT, PPCS, PPIE, PPIL1, PPP2R1A, PPP2R2A, PPP6C, PPWD1, PRDM1, PRELID1, PRIM2, PRKAA1, PRKCE, PRKDC, PRMT5, PRPSAP1, PRTG, PSENEN, PSMA6, PSMB6, PSMB7, PSMC1, PSMC2, PSMC3IP, PSMD12, PSMD4, PSMD6, PSMG3, PSPH, PTAR1, PTCD1, PTCD3, PTEN, PTP4A2, PTPN1, PTPN11, PTPN12, PTPN13, PTPN9, PTPRS, PTTG1, PWP1, PWP2, PYCR2, QRICH1, RAD18, RAD21, RAD51, RAD51B, RAD51D, RAD54L, RAD9A, RAE1, RANBP6, RB1, RB1CC1, RBBP5, RBBP8, RBFA, RBM10, RBM17, RBM25, RBM5, REEP2, RELA, RER1, REXO2, RFC1, RFC4, RFC5, RHOXF2B, RHPN2, RIN2, RINT1, RNASEH2A, RNASEH2C, RNF135, RNF19A, RNF20, RNGTT, ROMO1, ROR1, RPA3, RPE, RPF2, RPIA, RPL10, RPL11, RPL19, RPL23, RPL23A, RPL24, RPL26, RPL27, RPL28, RPL3, RPL30, RPL32, RPL35, RPL36A, RPL4, RPL5, RPL7A, RPLP1, RPLP2, RPN2, RPP25L, RPP30, RPP38, RPS15A, RPS18, RPS27A, RPS28, RPS6KB1, RPSA, RPTOR, RPUSD4, RRAGD, RRAS, RREB1, RRM1, RRM2, RRP7A, RTEL1, RTF1, RUNX1, RUNX1T1, S1PR2, SAFB, SAFB2, SAMD1, SAP18, SAR1B, SCAMP1, SCO1, SCO2, SDHC, SEC23B, SEC24B, SEC61A1, SEC61B, SEC63, SEH1L, SENP6, SEPHS1, SEPHS2, SET, SETD2, SF3B1, SF3B6, SFXN1, SGK1, SIAH1, SKA2, SKA3, SKIC2, SKIC8, SKP2, SLC25A37, SLC38A2, SLC4A1, SLC6A9, SLC7A1, SLC7A6OS, SMAD4, SMARCA4, SMARCB1, SMC5, SMG1, SMNDC1, SMO, SMUG1, SNAI1, SNAPC1, SNIP1, SNRNP70, SNRPA1, SNRPB, SNRPB2, SNRPC, SNRPD3, SNRPG, SOD1, SPAG7, SPC25, SPI1, SPNS1, SPOUT1, SRC, SRF, SRFBP1, SRRM2, SRRM3, SRSF11, SRSF7, SS18L2, SSB, SSBP1, STAG3, STIL, STING1, STMN1, STRIP1, STXBP4, STXBP6, SUDS3, SUGT1, SUPT5H, SWI5, SWSAP1, SYS1, SYVN1, TAF1, TAF1A, TAF2, TAF5L, TARDBP, TASOR, TASP1, TBC1D31, TBCB, TBX2, TBX3, TCF25, TCOF1, TFAP2C, TFB1M, TGFBR2, TGIF2, THOC6, TIAL1, TIMM22, TIMM9, TIMP3, TIPIN, TIPRL, TKT, TLK2, TMEM101, TMEM185B, TMSB4X, TNFRSF1A, TOMM20, TOMM22, TOMM70, TOP1, TP73, TPI1, TRA2B, TRABD2B, TRAIP, TRMT5, TRNAU1AP, TRPM7, TRRAP, TSC1, TSC22D1, TSEN2, TSLIG3B, TSPO, TTC4, TTC7B, TTI2, TUBB, TUBD1, TUBGCP3, TUBGCP5, TYK2, TYMS, UAP1L1, UBA2, UBA3, UBA5, UBA52, UBASH3A, UBASH3B, UBB, UBC, UBE2A, UBE2D3, UBE2J2, UBE2K, UBE2N, UBE2T, UMPS, UPF3B, UQCRB, URB1, UROD, USE1, USO1, USP38, USP42, UTP4, VEGFA, VEZT, VHL, VPS16, VPS25, VPS29, VPS33A, VPS35, VPS37A, VPS52, WAC, WARS2, WASHC1, WDR26, WDR36, WDR48, WDR7, WDR70, WDR77, WDR83, WEE1, WSB2, XPO1, XPO4, XPO7, XRCC1, XRCC2, XRCC3, XRN2, XYLT2, YIF1B, YTHDC1, ZBTB1, ZBTB10, ZBTB2, ZBTB25, ZC3H6, ZC3HAV1, ZCCHC9, ZMAT2, ZMAT5, ZNF175, ZNF318, ZNF511, ZNF598, ZNF830, ZNHIT6, ZRANB2, ZSWIM7, ZWINT

Column: 41467_2022_35378_MOESM8_ESM.xlsx-Filtered_pairs-Unnamed_1
Caption: fraction of established SL interactions (hypergeometric p-values < 10−9) with sensitivities of 12.3% and 11.**4**  Dataset 4
Genes (211): AATF, ACTL6A, AHR, AKT1, ALK, ALKBH4, APC, APEX1, ARID1A, ARID2, ARID4A, ARL2, ASCC3, ASPM, ATM, ATP1A1, ATP5F1A, ATP5MF, ATR, AURKA, BCORL1, BCR, BDP1, BNIP1, BOD1L1, BPGM, BRAF, BRCA1, BRCA2, BRD4, BTF3, BUB3, CARS1, CBL, CCNB1, CDC23, CDC25A, CDC27, CDK1, CDK12, CDK4, CDK9, CDKN1A, CDKN1B, CDKN2A, CEBPA, CEBPB, CELF2, CENPW, CEP192, CEP295, CHD1, CHEK1, CHEK2, CIT, CITED1, CKS1B, CLASP1, CNOT1, COL1A1, COL2A1, DCAF7, DDX46, DHX37, DICER1, DLST, DLX2, DOT1L, DUSP9, DYNC1H1, EGFR, EGR1, EIF3C, EIF3H, EIF4G1, EIF5B, FANCA, FBXW7, FEV, FH, FIP1L1, FNTA, FOSB, FOXA1, FOXA3, FOXF1, FOXL2, FOXO4, GEMIN4, GNL2, GNL3L, GPN3, GTF2H4, GTF3C3, HDAC2, HDAC6, HES7, HK2, HNF4A, HOXA13, HOXC13, HUS1, IGF1R, IKZF3, IMPDH2, IRF1, ISL2, JAK2, JUN, KCTD10, KDM1A, KDM5C, KDM6A, KIF18B, KIF2C, KLF1, KMT2A, LEO1, LHX1, LONP1, LTO1, LYL1, MAP2K3, MAP2K6, MAP4K3, MAP4K5, MAPK1, MAPKAP1, MASTL, MAX, MCL1, MCM3, MCM3AP, MCM4, MED1, MED22, MED23, MED24, MED9, MEIS1, MIDN, MTHFD2, MTOR, MTREX, NACA, NFE2L1, NSMCE1, NUP54, OGFOD1, OPA1, PBRM1, PDGFRA, PGK1, PIK3CA, PIK3CB, PIK3R1, PLK4, POLD1, POLE, POLE2, POU3F2, PPAT, PRDM1, PRKDC, PRMT5, PRTG, PSPH, PTEN, PTPN1, PTPN12, PTPN13, PTTG1, PWP1, RB1, RBBP8, RFC4, RNGTT, RPP38, RPTOR, RREB1, RUNX1T1, SEH1L, SET, SF3B1, SFXN1, SGK1, SLC7A1, SMAD4, SMARCA2, SMARCA4, SMG1, SNAI1, SPI1, SRSF7, SSB, STIL, TBX2, TBX3, TGFBR2, TP73, TRRAP, TSC22D1, UBA2, UBASH3B, UTP4, WDR36, XYLT1, ZBTB1, ZBTB10, ZBTB25, ZC3HAV1

Column: 41467_2022_35378_MOESM8_ESM.xlsx-Filtered_pairs-Unnamed_2
Caption: fraction of established SL interactions (hypergeometric p-values < 10−9) with sensitivities of 12.3% and 11.**4**  Dataset 4
Genes (239): ARID1A, ARID1B, ARID4B, ASCC3, ATM, ATP1A1, ATR, AURKA, BCORL1, BCR, BDP1, BNIP1, BOD1L1, BPGM, BRCA1, BRCA2, BRD4, BTF3, BUB3, CBL, CCNK, CDC23, CDH1, CDK12, CDK13, CDK9, CDKN1A, CDKN1B, CEBPA, CEBPB, CELF2, CENPW, CEP192, CEP295, CHD2, CHEK1, CITED1, CKS1B, CLASP2, CNOT1, COL1A1, COL2A1, CTNNBL1, DARS1, DCAF7, DDX46, DHX37, DLX2, DUSP9, DYNC1H1, EEF1G, EGFR, EGR1, EIF3C, EIF3H, EIF4G1, EIF5B, FEN1, FEV, FGFR2, FGFR3, FH, FLT3, FNTA, FOSB, FOXA1, FOXA3, FOXF1, FOXL2, FOXO4, GEMIN4, GNB5, GNL2, GNL3L, GPN3, GTF2H4, GTF3C3, HDAC2, HDAC6, HES7, HK2, HNF4A, HOXA13, HOXC13, HUS1, IGF1R, IKZF3, IMPDH2, IRF1, ISL2, JUN, KCTD10, KDM5C, KDM6A, KIF18B, KIF2C, KLF1, KMT2A, KMT2D, LEO1, LHX1, LONP1, LTO1, LYL1, MAP2K1, MAP2K3, MAP2K6, MAP4K3, MAP4K5, MAPK1, MAPKAP1, MASTL, MAX, MCL1, MCM3, MCM3AP, MED1, MED17, MED22, MED23, MED24, MED9, MEIS1, MIDN, MSH6, MST1R, MTHFD2, MTOR, MTREX, NACA, NAMPT, NAT10, NAV1, NFE2L1, NOC2L, NSMCE1, NUP43, NUP54, OGFOD1, OPA1, PARP1, PBRM1, PDGFRA, PGK1, PIK3CA, PIK3CB, PIK3CG, PIK3R1, PLK4, PNN, POLD1, POLD3, POLE, POLE2, POLN, POLQ, POLR3B, POU3F2, PPAT, PPP2R2A, PRDM1, PRKCE, PRKDC, PRMT5, PRTG, PSPH, PTEN, PTPN1, PTPN12, PTPN13, PTTG1, PWP1, RAE1, RB1, RBBP8, RFC4, RFC5, RNF20, RNGTT, RPA3, RPP38, RPTOR, RRAS, RREB1, RRM2, RUNX1, RUNX1T1, SDHC, SEH1L, SET, SETD2, SF3B1, SFXN1, SGK1, SKIC2, SKIC8, SKP2, SLC7A1, SMAD4, SMARCA4, SMARCB1, SMG1, SMNDC1, SMO, SMUG1, SNAI1, SPI1, SRSF7, SSB, STIL, TAF1, TBX2, TBX3, TGFBR2, TGIF2, TOP1, TP73, TRA2B, TRNAU1AP, TRPM7, TRRAP, TSC22D1, UBA2, UBA3, UBASH3B, URB1, UTP4, VEGFA, VHL, WDR36, WDR7, WEE1, XYLT2, ZBTB1, ZBTB10, ZBTB25, ZC3HAV1, ZNF318, ZWINT
